Gene lists read by software from the paper's tables and supplementary files (Rummagene). Names were converted to human gene symbols, whatever the organism studied; row order is not kept.

Genes (189): AARS1, AATF, ABCF1, ADAR, AGGF1, AGO1, AKAP1, AKAP8L, APOBEC3C, ASCC1, BCCIP, BCLAF1, BUD13, CCAR1, CCAR2, CELF1, CIRBP, CNOT7, CPSF6, CPSF7, CSTF2, CSTF2T, DAZAP1, DDX1, DDX21, DDX24, DDX27, DDX28, DDX3X, DDX51, DDX52, DDX55, DDX6, DHX30, DNAJC2, DNAJC21, DROSHA, EEF2, EFTUD2, EIF2S1, EIF2S2, EIF3A, EIF3D, EIF3G, EIF4A3, EIF4B, EIF4G1, EIF4G2, ESF1, EWSR1, EXOSC9, FAM120A, FASTKD2, FASTKD4, FIP1L1, FKBP4, FUBP3, FUS, FXR1, FXR2, G3BP1, G3BP2, GEMIN5, GRSF1, GRWD1, GTF2F1, HLTF, HNRNPA0, HNRNPA1, HNRNPA2B1, HNRNPAB, HNRNPC, HNRNPF, HNRNPK, HNRNPM, HNRNPU, HNRNPUL1, HSPD1, IGF2BP1, IGF2BP2, IGF2BP3, ILF2, ILF3, KHDRBS1, KHSRP, LARP4, LARP7, LSM11, MAGOH, MAK16, MATR3, MBNL1, MSI2, NCBP2, NELFE, NFX1, NOL12, NONO, NPM1, PA2G4, PABPC1, PABPC4, PABPN1, PARN, PCBP1, PCBP2, PES1, PHF6, PKM, PNPT1, PPIG, PPIL4, PPP1R8, PRPF6, PRPF8, PSIP1, PTBP1, PUF60, PUM1, PUM2, PUS1, QKI, RAVER1, RBFOX2, RBM15, RBM17, RBM22, RBM25, RBM34, RBM39, RCC2, RECQL, RO60, RPS10, RPS19, RPS3, RPS3A, RRP9, RTF1, SART3, SBDS, SERBP1, SF1, SF3B4, SFPQ, SLBP, SLTM, SMN1, SMNDC1, SND1, SNRNP200, SRFBP1, SRP68, SRSF1, SRSF4, SRSF5, SRSF7, SRSF9, SSB, SSRP1, STAU1, STIP1, SUB1, SUCLG1, SUGP2, SUPT6H, SUPV3L1, TAF15, TARDBP, TFIP11, TIA1, TIAL1, TRA2A, TRIM56, TRIP6, TUFM, U2AF1, U2AF2, UBE2L3, UCHL5, UPF2, UTP18, XPO5, XRCC5, XRCC6, XRN2, YBX3, YTHDC2, ZRANB2
Column: mmc4.csv--ENCODE_KD_Experiments_Accesion_Number
Caption: **Table S7**  Table S7. Accession Numbers for RNA-Seq Data from the ENCODE Consortium Used in Figure 2B

Genes (252): AAMP, ACO1, ADAM15, AGO1, ALDOA, ALG11, ANKRD52, AP1G2, APH1A, APTX, ARAF, ARF5, ARHGDIA, ARHGEF12, ARID1A, ARID4B, ATG2A, ATP13A3, ATP2A3, ATP2B1, ATP8B2, AUP1, BAG6, BCL9L, BIRC2, BLTP2, BLTP3A, CALCOCO1, CALM3, CALR, CAPN1, CBS, CCDC77, CCNC, CCT2, CCT3, CCT5, CD151, CD46, CDCA3, CDT1, CENPH, CFL1, CHD4, CMAS, COL12A1, COL5A1, COPG2, COPS3, CORO1B, CPNE1, CPT1B, CSDE1, CYC1, DCTN1, DDX41, DIDO1, DIXDC1, DNAJC2, DOT1L, DPP7, DRAP1, DRG2, DYNC1H1, EBP, EFR3A, EHMT1, EIF3G, EIF4A2, EIF4G2, EMG1, EPS8L1, ESS2, FAM184A, FERMT3, FHIP2A, FLII, FLNA, FMNL1, FURIN, GALNT2, GANAB, GIPC1, GLA, GNAS, GOT2, GPI, GPX4, GRAMD1A, GRK2, GSPT1, HDGFL2, HEATR5A, HERC4, HNRNPA2B1, HNRNPL, HNRNPU, HSD17B10, IDH3G, ILF3, IMPDH2, INF2, INPPL1, INTS1, IPO5, IPO9, IQGAP1, KHSRP, KIF18B, KIF21A, KLHDC3, KPNB1, KYAT1, L1CAM, LAMA1, LAMA5, LARP1, LIMCH1, LMNA, LRRC57, MADD, MAF1, MAP3K6, MAT2A, MCAM, MCM2, MED24, MED25, METTL23, MRPS7, MTA1, MTF2, MYG1, MYO1C, MYRF, NARS1, NCDN, NCLN, NF1, NOL6, NUCLEOLIN, NUP160, NUP188, OGA, OTUB1, PDE2A, PFKM, PHF6, PIEZO1, PIH1D1, PIK3C3, PIM1, PLCB3, PLEKHM2, PLXNA1, PLXNB2, POLD1, POLG, POLR2A, PPM1G, PPP6R2, PPT2, PRDX1, PRDX6, PREB, PREPL, PRKAG1, PRKCSH, PRPF8, PRSS21, PRSS56, PRSS8, PSMD11, PSMD4, PTBP3, RAB21, RAB3IL1, RACK1, RBBP7, RBL2, RBM39, REXO1, RNF10, RNF220, ROCK2, RPL36, RPL8, RPLP0, RPS9, RPUSD1, SCAMP3, SCRIB, SEC13, SEC61A1, SEPTIN9, SF3B2, SHMT2, SIRT6, SLC25A1, SLC4A2, SLC6A9, SMUG1, SNRNP200, SPAG5, SPIDR, SRRM2, SRSF2, STRBP, STRN4, STT3A, SUPT5H, SZT2, TAF8, TASOR, TBK1, TCERG1, TCF25, TCL1A, TEP1, THOP1, TIMM44, TIMP1, TLN1, TMEM161A, TMEM67, TNFRSF8, TOP2A, TOP2B, TOPBP1, TPM2, TPR, TRAPPC3, TRIM28, TSPAN31, TSR1, TTN, TUBGCP2, TUBGCP3, UBA52, UBAP2L, UBE3B, UBTF, UBXN6, UNC13A, VARS1, VPS45, WASHC4, WDR46, ZC3H14, ZC3H7B, ZFC3H1, ZFP69
Column: mmc3.xlsx-Table_S6-Unnamed_3
Caption: high-confidence pairings between the BP and the start of a preceding exon (putative RS-lariats; **Table S6**)  Table S6. Genomic Coordinates of High-Confidence RS-Lariats, Related to Figure 6

Genes (252): AAMP, ACO1, ADAM15, AGO1, ALDOA, ALG11, ANKRD52, AP1G2, APH1A, APTX, ARAF, ARF5, ARHGDIA, ARHGEF12, ARID1A, ARID4B, ATG2A, ATP13A3, ATP2A3, ATP2B1, ATP8B2, AUP1, BAG6, BCL9L, BIRC2, BLTP2, BLTP3A, CALCOCO1, CALM3, CALR, CAPN1, CBS, CCDC77, CCNC, CCT2, CCT3, CCT5, CD151, CD46, CDCA3, CDT1, CENPH, CFL1, CHD4, CMAS, COL12A1, COL5A1, COPG2, COPS3, CORO1B, CPNE1, CPT1B, CSDE1, CYC1, DCTN1, DDX41, DIDO1, DIXDC1, DNAJC2, DOT1L, DPP7, DRAP1, DRG2, DYNC1H1, EBP, EFR3A, EHMT1, EIF3G, EIF4A2, EIF4G2, EMG1, EPS8L1, ESS2, FAM184A, FERMT3, FHIP2A, FLII, FLNA, FMNL1, FURIN, GALNT2, GANAB, GIPC1, GLA, GNAS, GOT2, GPI, GPX4, GRAMD1A, GRK2, GSPT1, HDGFL2, HEATR5A, HERC4, HNRNPA2B1, HNRNPL, HNRNPU, HSD17B10, IDH3G, ILF3, IMPDH2, INF2, INPPL1, INTS1, IPO5, IPO9, IQGAP1, KHSRP, KIF18B, KIF21A, KLHDC3, KPNB1, KYAT1, L1CAM, LAMA1, LAMA5, LARP1, LIMCH1, LMNA, LRRC57, MADD, MAF1, MAP3K6, MAT2A, MCAM, MCM2, MED24, MED25, METTL23, MRPS7, MTA1, MTF2, MYG1, MYO1C, MYRF, NARS1, NCDN, NCLN, NF1, NOL6, NPEPL1, NUCLEOLIN, NUP160, NUP188, OGA, OTUB1, PDE2A, PFKM, PHF6, PIEZO1, PIH1D1, PIK3C3, PIM1, PLCB3, PLEKHM2, PLXNA1, PLXNB2, POLD1, POLG, POLR2A, PPM1G, PPP6R2, PPT2, PRDX1, PRDX6, PREB, PREPL, PRKAG1, PRKCSH, PRPF8, PRSS21, PRSS56, PRSS8, PSMD11, PSMD4, PTBP3, RAB21, RAB3IL1, RACK1, RBBP7, RBL2, RBM39, REXO1, RNF10, RNF220, ROCK2, RPL36, RPL8, RPLP0, RPS9, RPUSD1, SCAMP3, SCRIB, SEC13, SEC61A1, SF3B2, SHMT2, SIRT6, SLC25A1, SLC4A2, SLC6A9, SMUG1, SNRNP200, SPAG5, SPIDR, SRRM2, SRSF2, STRBP, STRN4, STT3A, SUPT5H, SZT2, TAF8, TASOR, TBK1, TCERG1, TCF25, TCL1A, TEP1, THOP1, TIMM44, TIMP1, TLN1, TMEM161A, TMEM67, TNFRSF8, TOP2A, TOP2B, TOPBP1, TPM2, TPR, TRAPPC3, TRIM28, TSPAN31, TSR1, TTN, TUBGCP2, TUBGCP3, UBA52, UBAP2L, UBE3B, UBTF, UBXN6, UNC13A, VARS1, VPS45, WASHC4, WDR46, ZC3H14, ZC3H7B, ZFC3H1, ZFP69
Column: mmc3.xlsx-Table_S6-Unnamed_4
Caption: high-confidence pairings between the BP and the start of a preceding exon (putative RS-lariats; **Table S6**)  Table S6. Genomic Coordinates of High-Confidence RS-Lariats, Related to Figure 6

Paper: PMC6224609
